Gene lists read by software from the paper's tables and supplementary files (Rummagene). Names were converted to human gene symbols, whatever the organism studied; row order is not kept.

Genes (10): LTF, KIF11, POSTN, NNMT, TIMP1, FLNC, H4C13, KIAA0040, TAGLN2, PLK1
Column: gm186-S2.XLS-SummaryTable-Unnamed_1
Caption: Control siRNA; siRNA sequences for the other 11 genes are given in Additional file **2**  Additional file 2Information and data for siRNA screens. The information includes identifiers, siRNA target sequences, normalized mean intensities, standard errors of the mean and P-values for four cell lines used  Click here for file

Genes (12): TAGLN2, H4C13, KIF11, POSTN, MSN, PLK1, NNMT, CDKN2A, LTF, TIMP1, FLNC, KIAA0040
Column: gm186.nxml--Symbol
Caption: a survival effect on the GBM for functional analysis with three glioma cell lines (A17**2**)  Functional siRNA screening data for 11 GBM survival-associated genes in the A172 glioblastoma cell lineKIF11PLK1FLNCH19HIST1H4LKIAA0040LTFNNMTPOSTNTAGLN2TIMP1MSNCDKN2A

Paper: PMC3092116
